Source: Rummagene, which extracts columns of genes from supplementary tables. Genes are given as human symbols even where the study used another organism, and not in the table's order.

Genes (8): CLC CNTF CTF1 IL11 IL31 IL6 LIF OSM
Column: fcvm-09-818890.nxml--Unnamed_0
Caption: 2 (SHP2)-mitogen-activated protein kinase (MAPK) pathway (23, 40–43). The detailed pathways are illustrated in **Table 1**  The receptor complexes and pathways of IL-6 family membersIL-6IL-11IL-30IL-31OSMLIFCNTFCT-1CLC

Paper: PMC8983865
